Source: Rummagene, which extracts columns of genes from supplementary tables. Genes are given as human symbols even where the study used another organism, and not in the table's order.

Genes (6): PROC, THBD, CALR, SERPINC1, SERPINE1, PROS1
Column: JCTH-13-857.nxml-Table_3-THRGF

Paper: PMC12515608
